Gene lists read by software from the paper's tables and supplementary files (Rummagene). Names were converted to human gene symbols, whatever the organism studied; row order is not kept.

Genes (18): ANXA3 CARD9 CD28 CFH ETS1 FCAR FCRL3 HLA-DQA1 HLA-DRA IGH IRF8 LY86 LYN PF4V1 REEP3 REL TNFRSF13B ZMIZ1
Column: v1.xml-Table_1-Locus

Paper: PMC11824687
